Paper: PMC13669222
Gene lists read by software from the paper's tables and supplementary files (Rummagene). Names were converted to human gene symbols, whatever the organism studied; row order is not kept.

Column: ADVS-9999-e78104-s001.docx-1-Gene
Genes (15): ADIPOQ, TCEAL1, AGGF1, CXCL1, PDGFB, AAMP, BGLAP, LPL, TEK, IL6, ANGPT1, MMP1, COL1A1, IFNA1, IFNB1
